Paper: PMC12229841 (part 2 of 2)
Gene lists read by software from the paper's tables and supplementary files (Rummagene). Names were converted to human gene symbols, whatever the organism studied; row order is not kept.

Column: Table2.xlsx-BL_LPS_vs_6mo_LPS-Negative_logFC_up_at_baseline_Postive_logFC_up_after_6mo_of_heavy_drinking
Genes (373): AAK1, ABCC1, ABL2, ABR, ACAP2, ADAM10, ADARB2, ADGRE2, AEBP2, AFTPH, AGO2, AHI1, ANKRD11, ANKRD17, ANTXR2, AP2B1, AP3B1, APOBEC3A, APP, ARFGAP3, ARHGAP10, ARHGAP24, ARHGAP26, ARID2, ARID4B, ARIH1, ARPC3, ASAP1, ASCC3, ASH1L, ATAD2B, ATP2A2, ATP6V0D1, ATP6V0D2, ATP8B4, ATP9B, ATXN1, B4GALT5, BCL2A1, BIRC6, BLTP3B, BMPR2, BRAF, BTBD7, CAB39, CALCOCO2, CAMTA1, CCL4L1, CCNY, CCSER2, CD109, CD14, CD81, CDC73, CDK13, CELF1, CEP85L, CFDP1, CHST11, CLASP2, CLIC1, CLINT1, CNOT4, CNST, COMMD6, COX17, COX4I1, COX5B, COX6C, COX7C, CPQ, CREBBP, CSGALNACT2, CTNNA1, CUL1, CUL3, CUX1, CYBA, CYBB, CYFIP1, CYRIB, CYTH1, DAAM1, DBI, DENND1B, DIAPH2, DIP2B, DLG1, DOCK5, DYM, DYNC1H1, DYRK1A, ECPAS, EIF3A, EIF4EBP3, EIF5B, ELMO1, ELOC, EMP3, EPB41, EPC1, EPS15, EPS8, ERC1, FAM193A, FAU, FBXO11, FBXW11, FBXW7, FMC1-LUC7L2, FNDC3A, FTH1, FTL, G3BP1, GABARAP, GADD45B, GAS7, GATAD2A, GATAD2B, GIGYF2, GLIS3, GLS, GNA13, GNAQ, GNB1, GOLGA4, GRAMD4, GSK3B, GSN, GSR, H2AZ1, HERC4, HINT1, HIPK2, HMOX1, ICAM1, IFI30, IFIT2, IFIT3, IGF2R, IL1B, ILRUN, IPO7, ISG20, ITCH, ITGAX, ITPR2, ITSN2, JARID2, JMJD1C, KATNBL1, KCMF1, KDM2A, KDM6A, KIF13B, KIFBP, KMT2C, LARP4B, LAT2, LCORL, LGMN, LIMK1, LMNA, LRRFIP2, LSM14A, MACF1, MAML2, MAML3, MAP1LC3B, MAP2K1, MAP3K20, MAPK1, MARK3, MBNL1, MBP, MDFIC, MDM2, MED13L, MEMO1, METAP2, MGAT5, MRPL52, MRPS6, MRTFA, MT-ATP6, MT-CO1, MT-CO2, MT-CO3, MT-ND2, MT-ND3, MT-ND4, MT-ND4L, MT2A, MTMR3, MTSS1, MYL12B, NBN, NCOA3, NCOR1, NDUFA2, NDUFB4, NEDD4L, NHSL1, NINJ1, NOTCH2, NPEPPS, NRIP1, NSMCE2, NT5C2, NUMB, NUP153, NUP98, OAZ1, OGDH, OSBPL1A, OSBPL8, OSBPL9, PAFAH1B1, PAN3, PBX3, PDGFRA, PET100, PID1, PIK3CB, PITPNC1, PITRM1, PLCB1, PLEKHM2, PNP, PPP3CA, PPP6R3, PRDX5, PREX1, PRKCA, PRKX, PRSS55, PSMD1, PSMD12, PSMD14, PSME4, PSPC1, PUM1, RABEP1, RABGAP1L, RAD51B, RAF1, RAPGEF1, RBM47, RBPJ, RFFL, RLF, RNF216, ROCK1, RPL10, RPL13A, RPL15, RPL18, RPL19, RPL22, RPL23, RPL23A, RPL26, RPL27, RPL27A, RPL30, RPL32, RPL34, RPL35A, RPL36AL, RPL37A, RPL38, RPLP2, RPS11, RPS12, RPS13, RPS16, RPS20, RPS21, RPS23, RPS24, RPS26, RPS27, RPS28, RPS29, RPS3A, RPS4X, RPS6KA3, RPS6KC1, RPS7, RPS9, RUNX1, S100A10, S100A6, SCAF8, SDC2, SEC24B, SELENOK, SERPINA1, SERPINB1, SERTAD2, SETD5, SGMS1, SH3KBP1, SIK3, SIPA1L2, SLC23A2, SLC24A3, SLC25A13, SLMAP, SLTM, SMG1, SND1, SNX9, SOD2, SPAG9, SPIRE1, SPMIP1, SRGAP1, SRSF4, ST3GAL6, STAG1, STAU1, STRN3, STXBP5, TAOK1, TAOK3, TBXAS1, TCF12, TGFB1, THBS1, THRAP3, TLK2, TMEM131, TMSB10, TMSB4X, TNS3, TPT1, TRAF3, TREM1, TRIO, TRPS1, TSPO, TYROBP, UBE2E2, UBE2G1, UBE2H, UBE2K, UBE2R2, UBE3A, UBR3, UBR5, UGCG, USP25, USP34, USP36, UVRAG, VAV3, VCL, VMP1, VPS13B, VTI1A, WAPL, WDFY1, WDR37, XYLT1, YEATS2, ZBTB1, ZCCHC2, ZFP36, ZFR, ZNF407, ZNF644, ZSWIM6

Column: Table2.xlsx-BL_NS_vs_6mo_NS-Negative_logFC_up_at_baseline_Postive_logFC_up_after_6mo_of_heavy_drinking
Genes (214): ABCC1, ABL2, ADARB2, AEBP2, AGO2, AHI1, ANKRD11, APOBEC3A, APP, ARHGAP10, ARHGAP24, ARID2, ASAP1, ASCC3, ASH1L, ATAD2B, ATP5MG, ATP6V0D2, ATP8B4, ATXN1, BCL2A1, BIRC6, BLTP3B, BRAF, CAMTA1, CASP1, CCL4L1, CCNY, CD109, CD14, CD81, CDK13, CELF1, CEP85L, CLIC1, CNST, COMMD6, COX4I1, COX7C, COXFA4L3, CPQ, CRIP1, CSGALNACT2, CUX1, CYBB, CYFIP1, DLG1, DOCK5, DYM, ECPAS, EIF4EBP3, ELMO1, EMP3, EPB41, ERC1, FAM193A, FAU, FBXO11, FTH1, GADD45B, GAS7, GATAD2A, GATAD2B, GBP3, GCN1, GEM, GIGYF2, GLIS3, GNAQ, GSR, HERC4, HINT1, HIPK2, HMOX1, ICAM1, IFI30, IFIT2, IFIT3, IGF2R, IL6ST, ISG20, ITCH, JARID2, KCMF1, KDM2A, KIF13B, LAT2, LIMK1, MACF1, MAML3, MAP2K1, MAPK1, MARK3, MEMO1, MGAT5, MRPL52, MRTFA, MT-ATP6, MT-CO1, MT-CO2, MT-CO3, MT-ND2, MT-ND3, MT-ND4, MT-ND4L, MTSS1, MX1, MX2, NBN, NCOR1, NDUFA2, NEDD4L, NINJ1, NPEPPS, NRIP1, NUMB, NUP153, NUP98, OAZ1, OSBPL8, PBX3, PIK3CB, PITPNC1, PITRM1, PLCB1, PLEKHM2, PPP3CA, PPP6R3, PRKCA, PSMD1, PSMD12, PSMD14, PUM1, RABEP1, RABGAP1L, RAF1, RAPGEF1, RBM47, RNF216, RPL10, RPL15, RPL18, RPL19, RPL22, RPL23, RPL26, RPL27, RPL30, RPL32, RPL34, RPL35A, RPL36AL, RPL37A, RPL38, RPL39, RPL7A, RPS12, RPS13, RPS16, RPS20, RPS21, RPS23, RPS24, RPS26, RPS27, RPS28, RPS29, RPS4X, RPS6KA3, RPS6KC1, RPS7, RPS9, RUNX1, S100A4, S100A6, SDC2, SERPINA1, SERTAD2, SLC24A3, SLC39A8, SLMAP, SLTM, SND1, SNX9, SOD2, SPAG9, SPIRE1, ST3GAL6, STAG1, TAOK1, TBXAS1, TCF12, TFPI, TLK2, TMSB10, TNS3, TRAF3, TREM1, TRIO, TRPS1, TSPO, TYROBP, UBE2G1, UBE2H, UBE2R2, UBL5, UBR3, USP34, VAV3, VPS13B, VTI1A, WDR37, XYLT1, ZNF407

Column: Table2.xlsx-BL_NS_vs_BL_LPS-Negative_logFC_up_at_non-stimulated_Postive_logFC_up_after_LPS
Genes (221): AAK1, ABCC1, ABR, ACAP2, ACOD1, ACTB, ADGRE2, AEBP2, AHI1, APOBEC3A, ARHGAP10, ARHGAP26, ASAH1, ASCC3, ATF3, ATP5F1E, ATP5MG, ATP5MJ, ATP6V0A1, ATP6V1B2, ATP9B, BCL2A1, BHLHE40, BMPR2, BRI3, C5AR1, CAMLG, CAPN2, CCL3, CCL4L1, CD86, CFDP1, CFL1, CHST11, COMMD6, CPD, CPEB4, CST3, CSTB, CTSA, CTSB, CTSD, CXCL3, CXCL8, CYBB, CYP1B1, CYRIB, DBI, DENND1B, DENND5A, DNAJC8, DYNLL1, EFHD2, EIF4G2, EIF5B, ELMO1, ELOVL5, EMP3, ENY2, EP300, EPS15, ERC1, ETS2, FDX1, FMC1-LUC7L2, FN1, FNDC3A, GAB2, GABARAP, GAPDH, GATAD2B, GK, GNA13, GNG5, GRAMD4, GRB2, GRN, GSN, GSR, GSTP1, HINT1, HMGB1, HMOX1, HNRNPK, IDO2, IDS, IER3, IFI30, IFI6, IFIT2, IL1B, IL6R, IL6ST, IRAK2, ITGAV, ITM2B, JPT1, JUND, KDM2A, KLF10, KMT2C, LAMP1, LAMP2, LAPTM5, LCORL, LGALS3, LGMN, LITAF, LMNA, LRRFIP2, M6PR, MACF1, MACROH2A1, MAFF, MAT2A, MBD3, MBNL1, MBP, MDM2, MEF2A, METAP2, MFSD1, MT2A, MTCH2, MTSS1, MX2, NAMPT, NBN, NCF2, NDUFA2, NEDD4L, NFKBIA, NHSL1, NPM1, NR3C1, NRIP1, NSA2, NT5C2, NXPE3, OSBPL1A, OSBPL9, PAIP2, PAN3, PCBP1, PDE4B, PELI1, PFDN2, PFKFB3, PFN1, PIAS1, PICALM, PID1, PIK3AP1, PLEK, PMAIP1, PNP, PPP3CA, PRDX1, PRDX5, PRDX6, PRR13, PSAP, PTGS2, PTP4A2, PTPRE, RABGAP1L, RABGEF1, RAC1, RBBP4, RBM47, RBPJ, RBX1, RNF130, RPL39, RPL6, RPS27L, RUNX1, SDC2, SELENOK, SERPINB2, SERTAD2, SGK1, SHE, SLC23A2, SLC25A13, SLC39A8, SNX2, SOAT1, SPIRE1, SRP14, SRRM1, ST3GAL6, STAT1, SYF2, TAOK3, TBC1D24, TBC1D9, TGFB1, THRAP3, TKT, TMSB4X, TNFAIP3, TNFRSF1B, TP53BP2, TPM3, TSPO, TUBA1A, TYROBP, UBE2G1, UBL5, UPF2, UPP1, USP36, VCAN, WDR83OS, YEATS2, YWHAG, ZBTB1, ZFYVE16, ZHX2, ZNF644

Column: Table2.xlsx-6mo_NS_vs_6mo_LPS-Negative_logFC_up_at_non-stimulated_Postive_logFC_up_after_LPS
Genes (157): AAK1, ABCC1, ACOD1, ACTB, AHI1, ARHGAP10, ASAH1, ATF3, ATP5F1E, ATP5MJ, ATP6V0A1, ATP6V1B2, ATP6V1G1, BCL2A1, BRD4, BRI3, C5AR1, CALR, CAMLG, CCL3, CCL4L1, CCSER2, CD44, CD68, CD86, CFL1, CHD4, COMMD6, CPD, CST3, CSTB, CTSA, CTSB, CTSD, CXCL3, CXCL8, CYBA, CYBB, CYP1B1, DBI, DENND5A, DYNLL1, EFHD2, EIF4G2, EMP3, ETS2, FAR1, FN1, FNDC3B, FTH1, GABARAP, GAPDH, GATAD2B, GNG5, GRAMD4, GRN, GSN, GSR, GSTP1, HINT1, HIVEP1, HMOX1, IDO2, IDS, IER3, IFI30, IFIT2, IL1B, IRAK2, ITGAV, JUND, KLF10, LAMP1, LAMP2, LAPTM5, LGALS3, LGMN, LITAF, LMNA, LYN, M6PR, MACF1, MACROH2A1, MAFF, MAP4K4, MAT2A, MBD3, MBNL1, MGAT5, MORF4L1, MRPL52, MT2A, MTCH2, NBN, NCF2, NEDD4L, NFKB1, NFKBIA, NHSL1, NR3C1, NRIP1, NSA2, NXPE3, PCBP1, PDE4B, PELI1, PFKFB3, PFN1, PIK3AP1, PIK3CB, PLEK, PMAIP1, PNP, PPP3CA, PRDX1, PRDX5, PRR13, PSAP, PSMA7, PTGS2, PTPRE, RABGAP1L, RAC1, RBPJ, RNF130, RPL13, RPL6, RPS27L, RUNX1, SAT1, SERPINB2, SGK1, SHE, SIPA1L1, SLC23A2, SLC39A8, SRP14, SRRM1, ST3GAL6, SYF2, TAOK3, TBC1D24, TBC1D9, TGFB1, TKT, TMSB4X, TNFAIP3, TNFRSF1B, TP53BP2, TPM3, TSPO, TYROBP, UPF2, UPP1, VCAN, WDR83OS, ZHX2

Column: Table3.xlsx-6mo-Differentially_abundant_peaks_after_6mo_of_drinking
Genes (359): ABCA3, ACBD6, ACSBG1, ACSL6, ACTN2, ADAM33, ADCYAP1, ADSS1, AGO1, AK1, AKR1D1, AKT2, ALDH3A1, ALDOB, ANKDD1A, ANKRD30B, AOC3, AP1M1, APLF, AREL1, ARRDC1, ASPRV1, ATP11A, ATP13A4, ATP1A3, B9D1, BBOX1, BHLHE23, BICD1, BOK, BRD3, C20orf204, CACNA1A, CACNA2D1, CAST, CASTOR2, CAT, CCDC186, CCDC197, CCDC88A, CCNA1, CCR10, CD177, CDC42EP3, CDH5, CDO1, CDRT15, CEACAM4, CEP350, CFAP99, CHMP6, CHST1, CHST4, CIBAR2, CIROZ, CLASRP, CLCN2, CLXN, CNOT6, COL12A1, COL4A2, COL4A6, COQ4, CRYBB1, CRYZL1, CSDC2, CSH2, CSNK1A1L, CTBP2, CTCFL, CTSG, CUL3, CYTH1, DAAM1, DAOA, DBNDD1, DCAF15, DCPS, DDX24, DECR2, DEFA5, DLG4, DOCK2, DOK4, DOLPP1, DPCD, DPP3, DRICH1, ECSIT, EFR3B, EML6, ENO1, ENO3, ENPP2, EPB41L2, ERICH3, EXOC5, EXOG, EXOSC10, EXPH5, FAM153A, FAM163A, FAM237B, FBN2, FBXW8, FGF4, FLACC1, FMNL2, FOXG1, FTCD, GABRR2, GALNT15, GARIN5A, GATA4, GATAD1, GATM, GDPD5, GGH, GMDS, GNAO1, GOT2, GPAT2, GPBP1L1, GPRC5C, GRIA1, GRIP1, GRK7, GRXCR1, GSDMC, HAPLN1, HCRTR1, HECTD3, HIF1AN, HIPK1, HMX2, HNRNPLL, HOXA7, HRK, HS3ST5, HSBP1L1, IFNAR2, IFT22, IGF1R, IL7R, INF2, ING5, INMT, ISLR2, ITLN2, JAKMIP1, JPH4, KASH5, KCNA1, KCNH4, KCNV2, KHDC3L, KIF22, KIF2B, KIFC3, KLF17, KLK9, KRT18, KRTAP10-1, KRTAP4-3, KSR1, LAD1, LAMA3, LAMB4, LAMP5, LCA5L, LDLRAP1, LIMK2, LIN28B, LIPE, LMO3, LMO7, LRFN3, LRSAM1, LYG2, MAGEA9B, MAGEB2, MAGI1, MAP3K14, MAPK10, MAPKAP1, MCUR1, MDGA2, MECP2, MED15, MED24, METTL25, MICAL2, MIXL1, MROH1, MTA1, MTCL1, MTG2, MTMR11, MTO1, MUC21, MUC22, MUCL1, MYLK, MYO15A, MYO1C, MYO6, NAE1, NAT1, NBPF11, NDUFA12, NECAB1, NFX1, NHERF2, NHSL2, NINL, NIT2, NPFFR2, NPLOC4, NR5A1, NRCAM, NRSN1, NTMT2, NTN5, NUDCD3, NUDT16L1, NUP98, ODF4, OPLAH, OR4E2, OR52E4, PACS1, PATE4, PCSK6, PDE4C, PDZD2, PECAM1, PFKP, PHC1, PHF20L1, PHKB, PHYKPL, PKM, PKP2, PLA2G4C, PLEKHA7, PML, PODNL1, POLE, POM121L12, POU4F2, POU5F1B, PPEF2, PPFIA1, PPP1R13B, PPP3R2, PPP4R1, PPP4R4, PPP6R3, PRKDC, PROB1, PRR20G, PRSS37, PTCD2, PTPN13, PTRH1, RAB3IL1, RABGAP1, RAD51B, RAD51C, RALYL, RBM25, RBSN, RETNLB, REXO5, RHBDD1, RNF207, RNF213, RPS4X, RPS6KA2, RUNX1T1, SAG, SATB1, SCAMP5, SCTR, SCYL1, SFRP1, SFXN5, SGK2, SGSM2, SLC12A1, SLC22A2, SLC2A8, SLC39A11, SLC44A4, SMO, SNED1, SOS1, SOST, SP5, SPC25, SPINK5, SPOCD1, SQLE, SRRM1, STK10, STX3, TAF15, TAF1C, TAS2R38, TBC1D28, TEC, TECPR1, TENM3, TESC, TEX13C, TEX15, TFAP2B, THEM4, TMEM100, TMEM237, TMTC4, TNK2, TOM1L2, TPGS2, TPPP3, TPRA1, TRIM54, TRIM61, TRIML2, TRPM2, TRPM4, TSNARE1, TSPAN12, TSPOAP1, TTC39A, TTC7B, TULP1, UBE2C, UCP2, UNC79, UPF1, USH1C, USP31, UTP4, VANGL1, VASN, VCP, WDR18, WDR59, WDR90, WDR91, WFDC9, WNT16, WNT2, ZDHHC8, ZFYVE19, ZNF23, ZNF561, ZNF778

Column: Table4.xlsx-Supp_Table4_TLR4signaling_modsc-Supplemental_Table_4
Genes (38): CCL5, CD14, CHUK, CREB1, EPHB2, IKBKB, IKBKE, IKBKG, IL1B, IL6, IRAK2, IRAK4, JUN, MAP2K1, MAP2K2, MAP2K3, MAP2K4, MAP2K6, MAP2K7, MAPK1, MAPK10, MAPK11, MAPK13, MAPK3, MAPK8, MAPK9, MYD88, NFKB1, NFKBIA, PTGS2, TAB1, TAB2, TAB3, TBK1, TIRAP, TLR4, TNF, TRAF6
